Paper: PMC7017630 (part 2 of 13)
Source: Rummagene, which extracts columns of genes from supplementary tables. Genes are given as human symbols even where the study used another organism, and not in the table's order.

Column: 12915_2020_743_MOESM12_ESM.xlsx-Quail_Ileum_1_LPvHP-chicken_ortholog
Caption: in quail, we examined pathway and GO term enrichment of DEGs (see Additional file **12**)  List of differentially expressed genes, FDR < 0.05 and fold change > 1.6 in infection study
Genes (1559): A1CF AADACL2 ABAT ABCA2 ABCA3 ABCA7 ABCB1 ABCC2 ABCC4 ABCC6 ABCC9 ABCD3 ABCG5 ABCG8 ABHD18 ABHD2 ABHD3 ABR ACAA1 ACAA2 ACACA ACE ACER1 ACLY ACO1 ACO2 ACOD1 ACOT12 ACOT9 ACOX2 ACOX3 ACSL1 ACSL3 ACSL5 ACTA1 ADA ADAM28 ADAM33 ADAMTS1 ADAMTS8 ADAMTSL2 ADCY9 ADGRA2 ADGRG4 ADGRG6 ADGRG7 ADI1 ADIPOQ ADM ADRA2A AFMID AFTPH AGAP3 AGPS AGRN AHCYL2 AHDC1 AHNAK2 AHR AHRR AK3 AKIRIN2 AKNA AKR1A1 AKR1D1 ALDH1A3 ALDH5A1 ALDH7A1 ALDH8A1 ALDOB ALDOC AMACR AMPD3 ANK3 ANKFY1 ANKMY2 ANKRA2 ANKRD28 ANKRD9 ANO1 ANO4 ANO5 ANO8 ANXA1 ANXA6 ANXA8 AP1AR AP1B1 AP3B1 AP3B2 APAF1 APBA3 APBB1 APOB AQP8 ARFGEF2 ARFGEF3 ARHGAP18 ARHGAP5 ARHGEF11 ARHGEF17 ARHGEF19 ARHGEF38 ARID5A ARL4C ARSA ARSK ASAH2 ASCC3 ASPM ASRGL1 ASS1 ATF4 ATF7 ATG2B ATG4C ATG5 ATG7 ATN1 ATP11B ATP13A2 ATP1A1 ATP1A2 ATP2B1 ATP2B2 ATP2B4 ATP6V0A2 ATP6V0D2 ATP7B ATP8B1 ATRN B3GALT5 B3GNT2 B3GNT5 B3GNT7 B4GALNT3 B4GALNT4 B4GALT1 BACH1 BAG2 BAIAP2L2 BCAR1 BCL11B BCL6 BEND6 BEST4 BFSP1 BHLHE40 BHLHE41 BLTP2 BMP3 BOC BOP1 BPHL BPI BRD10 BRD2 BTBD8 BTBD9 BTD BTG1 BTLA BUB3 C14orf180 C1GALT1C1 C1QTNF12 C7 CA2 CA4 CA9 CABIN1 CACNA1C CACNA1D CACNA2D2 CACNG1 CAD CALB1 CALCA CAMKK2 CANX CAP2 CAPN1 CAPN15 CAPN5 CAPN6 CAPN7 CAPN9 CARMIL2 CASKIN2 CASP6 CASP8AP2 CAT CAV1 CAVIN1 CBFA2T3 CBS CCDC125 CCDC141 CCDC3 CCDC47 CCDC61 CCDC69 CCK CCKAR CCL19 CCN2 CCNI CCSER2 CCT2 CCT3 CCT8 CD1B CD200 CD226 CD244 CD274 CD2AP CD300LF CD36 CD3E CD6 CD72 CD79B CD81 CDADC1 CDC6 CDCA3 CDH1 CDH3 CDH5 CDIP1 CDK18 CDK5RAP3 CDK7 CDKL2 CDKN1A CDO1 CDON CDR2 CDT1 CDX2 CEBPB CEND1 CEP120 CEP152 CEP95 CERCAM CERT1 CFAP73 CFL2 CFTR CGREF1 CHD1 CHDH CHKA CHMP4C CHN1 CHORDC1 CHPF CHRD CHRDL2 CHST4 CIART CIDEA CIP2A CKAP2L CLCN7 CLCNKB CLDN10 CLDN2 CLDN34 CLGN CLIC2 CLIC5 CLIP2 CLK2 CLMN CLOCK CLSTN1 CLTA CLU CMAS CMBL CMPK2 CMTM4 CMTR1 CNDP1 CNDP2 CNGA4 CNN1 CNNM2 CNNM4 CNOT12 CNP COL16A1 COL18A1 COL1A1 COL1A2 COL21A1 COL4A2 COL5A1 COL6A1 COL6A2 COL6A3 COL8A1 COMMD5 COPG2 CORO2A CORO7 CPO CPT2 CPZ CRACDL CRAT CREB3L3 CRELD1 CRIM1 CRISPLD2 CROCC CROT CRPPA CRTAM CRY2 CRYL1 CRYZ CSE1L CSF1 CSPG4 CSRP2 CST3 CTH CTR9 CTSH CTXN1 CUEDC1 CUL9 CXCL12 CYB561 CYB5A CYB5R2 CYBA CYBB CYBRD1 CYGB CYP27A1 CYP2C8 CYP2D6 CYP2R1 CYP2W1 CYP3A7 CYP4B1 CYP4F22 CYP4V2 CYSTM1 CYTH1 DAB1 DACT1 DAG1 DALRD3 DAZAP2 DBN1 DBNL DCAF13 DCBLD2 DCP1A DCTN2 DCUN1D2 DDC DDI2 DDR2 DDT DDX24 DDX50 DDX60 DEGS1 DENND4C DENND5B DEPTOR DERA DES DGAT2 DGKB DGKG DGKQ DHX29 DHX58 DIO1 DIP2A DMXL1 DMXL2 DNAJB5 DNAJB6 DNAJC11 DNAJC3 DNMT1 DOCK2 DOCK4 DOCK9 DOP1A DPP4 DPYD DPYSL3 DRAM1 DSG4 DSP DTWD2 DUSP1 DUSP3 DUSP5 DYNC1I2 DYNLT3 DYSF ECHDC3 ECI2 ECM1 ECT2 EDA2R EFL1 EFNA5 EGR3 EHHADH EIF1 EIF2AK2 EIF4E3 EIF4G1 ELF3 ELMOD1 ELMOD2 ELOVL1 ELOVL7 EMILIN1 EMILIN2 EML4 ENDOD1 ENDOV ENPEP ENPP3 ENPP6 ENTPD2 ENTPD4 ENTPD5 EPG5 EPHA3 EPHB3 EPRS1 EPS15L1 EPSTI1 ERBB2 ERBB3 ERCC6L2 ERCC8 ERMP1 ESM1 ESPN ETFDH ETV5 EXOC3L4 EXPH5 EYA3 F10 F2 F3 F8 FAAP100 FABP1 FABP2 FABP3 FAM107A FAM120B FAM135A FAM168A FAM185A FAM20A FAM20C FAM3B FAM89A FANCC FAR2 FARP2 FARSB FASTK FBLN5 FBRSL1 FBXL5 FBXO4 FCHSD2 FER FER1L6 FERMT2 FETUB FEZ1 FGD3 FGFR1 FHIP1B FHL2 FHOD1 FHOD3 FILIP1L FKBP5 FKBP9 FKRP FKTN FLII FLNC FLOT2 FLVCR2 FMNL1 FMOD FN1 FNBP4 FOCAD FOXD2 FOXF2 FOXI1 FOXN2 FRMD1 FRMD4B FURIN FXYD6 FZD1 FZD7 GAK GAL3ST2 GALK2 GALNT7 GAPVD1 GAS1 GATA5 GCG GCNT4 GDF10 GDPD1 GDPD4 GFPT1 GFRA1 GFRA3 GFRA4 GGT1 GHDC GID8 GIT1 GJB1 GJB2 GJC1 GK5 GLDC GLI2 GLOD5 GLP2R GLT8D1 GLUD1 GLUL GNA14 GNAT1 GNG2 GNPDA1 GNPNAT1 GOLM1 GOLT1A GPA33 GPATCH2 GPATCH3 GPC1 GPD2 GPHN GPN2 GPR141 GPR68 GPRC5A GPRC5C GPRIN3 GRAP GRHPR GRIN3B GSDME GSE1 GSR GSTA4 GSTK1 GSTO1 GSTT1 GUCY1A2 GUCY2C GUCY2F GYPC GZMA GZMK HAAO HACD3 HACL1 HADHA HAP1 HAUS6 HEATR1 HELZ HELZ2 HEPHL1 HEXIM1 HEY2 HEYL HHAT HHIP HHLA2 HIBCH HINT2 HIP1 HIP1R HIVEP1 HIVEP3 HK1 HK2 HKDC1 HLX HMG20A HMOX1 HMOX2 HNF4G HOXA10 HOXA11 HOXA13 HOXA9 HOXB13 HOXB9 HOXC8 HOXD8 HPSE HRH1 HS3ST1 HSD17B12 HSD17B2 HSD17B4 HSD3B7 HSDL2 HSP90AB1 HSPA12B HSPB1 HSPB7 HSPB8 HSPG2 HUNK HVCN1 IARS1 ICE2 ID2 IDH1 IDNK IFI27L2 IFI30 IFI6 IFIH1 IFIT5 IFNGR1 IGFBP2 IGFBP4 IGFBP5 IGLL1 IGSF3 IGSF5 IL19 IL22RA2 IL2RB IL2RG IL34 IL4I1 IL7R ILK IMPA1 INF2 INPPL1 INSIG2 INTS10 INTS3 IQGAP2 IRF2BP2 IRF4 IRF5 IRF7 IRS1 ISLR ISOC1 ITGA7 ITGA8 ITGB4 ITGB6 ITGB8 ITIH5 ITPR2 ITPR3 ITSN1 ITSN2 IYD JAK2 JAK3 JCHAIN JPH2 JUP KANK3 KANSL2 KAT2A KCNF1 KCNH2 KCNIP2 KCNK15 KCNQ1 KCNQ4 KCNS2 KDF1 KDM4C KDM7A KDR KHDRBS3 KHK KIAA0319L KIF16B KIF18A KIF21A KIF5B KIFAP3 KIRREL1 KLB KLF11 KLF15 KLF2 KLF4 KLF5 KLHL10 KNG1 KRI1 LAG3 LAMA5 LAMB1 LAMC1 LAMC2 LCAT LCLAT1 LCN15 LCORL LCT LDAH LGALS1 LGALSL LGR5 LIPI LLGL1 LMBRD1 LMBRD2 LMF2 LMNB1 LMO2 LMOD1 LMTK2 LONP2 LOX LOXL1 LOXL3 LPGAT1 LPL LPXN LRAT LRBA LRP1 LRPPRC LRRC19 LRRC56 LRRC75A LRRC8B LRRC8D LSS LTBP2 LTN1 LURAP1L LY6E LY86 LYZ LZTS2 MACF1 MACROD2 MAGT1 MAL MAMDC2 MAN1A1 MAN2A1 MAN2B2 MAOA MAOB MAP1LC3A MAP1S MAP2K6 MAP3K1 MAP3K14 MAP4 MAP4K4 MAP7D1 MAPK11 MAPKAPK2 MAPRE2 MARVELD1 MAST3 MAVS MAX MBOAT1 MCAM MCCC1 MCF2L MCOLN2 MCTP1 MCUR1 MDH1 MECOM MECR MEF2B MEIS1 MEP1A MEP1B MERTK METAP1 MFAP5 MFGE8 MFN1 MFSD8 MGAT5 MGST1 MGST2 MICALL1 MICU1 MICU2 MIF MISP MKI67 MLN MLXIPL MMD MME MMP13 MMP15 MMP2 MMRN2 MN1 MOCS1 MOGAT2 MOGS MOV10 MOXD1 MPEG1 MPI MPRIP MPST MRC2 MRPL17 MRPS27 MSRB3 MST1 MST1R MT3 MTCL2 MTF1 MTFP1 MTHFD1L MTMR8 MTREX MTSS2 MTTP MUC13 MVB12B MX1 MXD3 MXD4 MXRA7 MYL9 MYO18A MYO1E MYOCD MYOM1 MYRFL NAA35 NAA40 NAAA NACAD NANP NARS1 NBAS NBEAL2 NBL1 NBR1 NCKAP1L NCLN NCOA7 NCS1 NDRG4 NDUFA12 NEDD9 NFKBIA NFKBIZ NGFR NHSL2 NHSL3 NID2 NIPSNAP1 NIPSNAP3A NKX3-2 NNT NOCT NOL9 NOS2 NOTCH1 NOTCH2 NOX4 NOXA1 NOXO1 NPDC1 NPHP4 NPR2 NPTX2 NR1D1 NR5A2 NRDE2 NRG4 NRP2 NSA2 NSD1 NSDHL NT5C1B NTN3 NTS NTSR1 NUCB2 NUMA1 NUP155 NUP54 NVL NXPE3 OASL ODC1 OLFM4 OLFML2B OSBPL1A OSBPL3 OSBPL8 OSGIN1 OTOG OTOP2 OVCH2 OXCT1 P2RX2 P2RX7 P2RY4 P2RY6 P3H4 PAK5 PALLD PALS1 PAM PAN2 PAPSS1 PAPSS2 PAQR5 PAQR8 PARD6B PARM1 PATL2 PBLD PBXIP1 PCK1 PCNT PCP4 PCYOX1 PDE3A PDE8A PDE9A PDGFRA PDGFRB PDIA4 PDLIM4 PDLIM7 PDS5A PDXK PDZD8 PDZK1 PDZK1IP1 PEPD PEX11A PEX6 PGAP4 PGAP6 PGLYRP2 PGM5 PGR PHC2 PHF3 PHKB PHLDB1 PHYH PI16 PI4K2B PIEZO1 PIGG PIGK PIGS PIGT PIK3C2B PIK3C2G PIK3C3 PIK3CG PIK3IP1 PIM1 PIM3 PINLYP PIPOX PITPNA PJA2 PKIG PLA1A PLA2G12B PLA2G6 PLAA PLAC8L1 PLAU PLBD1 PLBD2 PLCB1 PLCH2 PLCXD2 PLD5 PLEK2 PLEKHA6 PLEKHG1 PLPP7 PLVAP PM20D1 PML PNRC1 POLH POLR1A POLR1E POM121 POP5 POPDC2 POSTN POU2AF1 POU2AF3 PPARA PPARD PPL PPP6R3 PPRC1 PRDM4 PRDX6 PRELP PREX2 PRKCB PRKCZ PRLR PRMT5 PRNP PROCR PRODH PROSER2 PRRG3 PRUNE2 PSEN1 PSMB5 PSME4 PSTPIP1 PTAR1 PTBP3 PTCH1 PTCH2 PTCHD3 PTER PTGER2 PTGER4 PTGES PTK7 PTMA PTMS PTN PTP4A1 PTPN23 PTPN3 PTPRB PTPRS PUM3 PXK PXN PYCR3 PYGB PYGO2 QPCTL QSOX1 RAB3C RAB5C RAB8A RABEP1 RABL3 RAI14 RAI2 RALGDS RAMP2 RAP1GAP2 RASEF RASGRF2 RASL10B RASL11A RBM14 RBM24 RBMS2 RBP2 RBPMS RBPMS2 RCC2 RDH16 RDM1 RERE RFX5 RGL1 RGMA RGS1 RGS14 RGS5 RHBDD1 RHBDF2 RHOB RHOC RHOG RHOJ RIC1 RIC8B RICTOR RIMBP2 RINT1 RIOK2 RIPK1 RIPOR2 RMI2 RNASEL RNF128 RNF157 RNF185 RNF19B RNF20 RNF213 RNF215 RNF216 RNF223 RNF43 RNH1 ROS1 RPL28 RPRM RPS10 RPS6KB2 RRP12 RSAD2 RUBCN RUNDC3B RUSC1 RUSC2 RXFP2 RXRA RYR2 S100A10 S100A11 S100B SAMD12 SAMD4A SAMD9L SAP130 SAR1B SARAF SBF1 SBNO2 SCAF11 SCAP SCARA5 SCARF2 SCFD1 SCHIP1 SCNN1A SCNN1G SCP2 SCRIB SCUBE3 SDAD1 SDC3 SDC4 SDCBP2 SDF2L1 SDK2 SDR16C5 SDSL SEC23A SEC63 SECISBP2L SEL1L SEL1L3 SELENOI SELENOW SEMA3B SEMA4B SEMA4C SEMA4D SERPINB5 SERPING1 SESN3 SF3B4 SFRP1 SFRP2 SFT2D2 SFXN3 SFXN5 SGK2 SGK3 SGPP2 SGTA SH2B2 SH2D4A SH3BGRL SH3RF3 SHISA4 SHISA5 SHROOM2 SHROOM4 SI SIAH2 SIK1 SKIC3 SLAMF8 SLBP SLC10A2 SLC12A9 SLC13A2 SLC16A1 SLC16A10 SLC16A3 SLC16A5 SLC16A9 SLC1A1 SLC20A1 SLC22A13 SLC25A13 SLC25A29 SLC25A4 SLC25A48 SLC25A51 SLC26A6 SLC2A1 SLC2A12 SLC2A5 SLC31A1 SLC35B4 SLC35C1 SLC35F2 SLC36A1 SLC37A2 SLC38A9 SLC3A1 SLC40A1 SLC41A3 SLC43A2 SLC46A3 SLC4A2 SLC4A4 SLC51A SLC51B SLC5A1 SLC5A11 SLC5A12 SLC5A8 SLC5A9 SLC67A1 SLC6A14 SLC6A20 SLC6A4 SLC6A6 SLC6A8 SLC75A1 SLC7A1 SLC7A5 SLC7A6 SLC7A9 SLC8B1 SLC9A1 SLC9A3 SLIT1 SLITRK6 SLTM SMAD3 SMC2 SMG5 SMLR1 SMO SMOC1 SMPD1 SMPDL3B SMTN SMU1 SMYD1 SNAP23 SNRNP200 SNTA1 SNTB1 SNX10 SNX2 SNX30 SOBP SOCS1 SOCS3 SOD1 SORD SOSTDC1 SOX4 SOX6 SPAG5 SPAG9 SPARC SPART SPECC1L SPEG SPIC SPINK5 SPP1 SPPL2B SPTBN1 SPTLC1 SPTSSB SRD5A2 SREBF1 SRF SSH2 ST3GAL4 ST3GAL5 ST6GALNAC4 ST8SIA1 ST8SIA6 STAB1 STAP1 STARD13 STARD4 STARD5 STAT1 STAT2 STBD1 STEAP3 STIM1 STK3 STX5 STX7 STXBP1 STXBP6 SUCLA2 SUN2 SUPT5H SURF4 SUSD2 SYBU SYNC SYNPO2 TAC1 TACC1 TADA1 TAGLN TANGO6 TAP1 TAP2 TARP TBC1D22A TBC1D24 TBC1D30 TBC1D4 TBK1 TBL3 TCF21 TCF7 TCIRG1 TDRD7 TEC TENM3 TES TESK1 TESK2 TEX2 TFCP2L1 TFPI2 TGFB1 TGIF1 TGM2 THBD THNSL2 THSD4 THY1 TIMP2 TINAG TJP1 TJP3 TKFC TLE3 TLN1 TM4SF4 TMBIM6 TMCC3 TMEM123 TMEM127 TMEM128 TMEM132A TMEM135 TMEM150C TMEM171 TMEM196 TMEM198 TMEM200A TMEM209 TMEM229B TMEM252 TMEM41B TMEM53 TMEM63C TMEM86A TMEM97 TMT1A TMTC3 TNC TNFRSF13B TNFRSF21 TNFRSF25 TNFRSF6B TNFRSF8 TNIK TNK2 TNNT3 TNPO1 TNRC18 TNRC6A TNS1 TNS3 TNS4 TOR2A TOR4A TP53I3 TPCN2 TPM1 TPPP3 TPRN TRAF3IP2 TRAFD1 TRAK1 TRAM2 TRAPPC10 TRAT1 TRIB1 TRIL TRIM3 TRIM36 TRIM47 TRIQK TRPM5 TRPM6 TSC22D1 TSHZ1 TSPAN13 TSPAN4 TSPAN7 TTC31 TTC39A TTLL2 TTPA TTYH2 TUT7 TWF1 TXLNG TXNDC11 TXNIP TXNL1 UAP1 UBA7 UBALD1 UBAP2L UBE2L6 UBE2S UBL4A UBQLN1 UBR2 UBR5 UBXN4 UEVLD UFL1 UGGT1 UGT2A1 ULK1 UNC13C UNC5C UPB1 UPP1 UPP2 USH1C USP10 USP18 USP19 USP25 USP36 USP6NL USP8 UTP15 VAV2 VILL VIM VIPR1 VPS13A VPS13C VPS18 VPS35 VPS36 VPS51 VWA8 WASF2 WASF3 WBP2 WDR36 WDR6 WDR70 WDR72 WFDC1 WIPF2 WLS WNK1 WNK2 WSB1 WSCD2 WT1 XPNPEP1 XPO4 XYLB YBX3 ZBTB41 ZBTB43 ZC3H12D ZC3H7A ZC4H2 ZDHHC21 ZFAT ZFP36L1 ZFP36L2 ZFYVE16 ZFYVE27 ZFYVE9 ZNF362 ZNF503 ZNF609 ZNF628 ZNF638 ZNF644 ZNF703 ZNF704 ZNF71 ZNF710 ZNFX1 ZNRF1 ZP2 ZP3 ZYX

Column: 12915_2020_743_MOESM12_ESM.xlsx-Quail_Ileum_1_LPvHP-duck_ortholog
Caption: in quail, we examined pathway and GO term enrichment of DEGs (see Additional file **12**)  List of differentially expressed genes, FDR < 0.05 and fold change > 1.6 in infection study
Genes (1272): A1CF AADAC ABAT ABCA2 ABCA3 ABCC2 ABCC4 ABCC9 ABCD3 ABCG5 ABCG8 ABHD2 ABHD3 ABR ACAA1 ACAA2 ACACA ACE ACER1 ACLY ACO1 ACO2 ACOD1 ACOT12 ACOT9 ACOX2 ACOX3 ACSL1 ACSL3 ACSL5 ACTA1 ADA ADAM33 ADAMTS1 ADAMTS8 ADAMTSL2 ADCY9 ADGRA2 ADGRG4 ADGRG6 ADGRG7 ADI1 ADIPOQ ADM ADRA2A AFMID AFTPH AGPS AGRN AHCYL2 AHDC1 AHR AHRR AK3 AKAP8 AKIRIN2 AKR1A1 AKR1D1 ALDH1A3 ALDH5A1 ALDH7A1 ALDH8A1 ALDOB ALDOC AMACR AMPD3 ANK3 ANKFY1 ANKMY2 ANKRA2 ANKRD28 ANKRD9 ANO1 ANO4 ANO5 ANO8 ANXA1 ANXA6 ANXA8L1 AP1AR AP3B2 APAF1 APBA3 APC APOB AQP8 ARFGEF2 ARFGEF3 ARHGAP18 ARHGAP5 ARHGEF11 ARHGEF17 ARHGEF38 ARHGEF5 ARL4C ARSA ARSK ASAH2 ASAP3 ASCC3 ASPM ASRGL1 ASS1 ATF4 ATF7 ATG2B ATG4C ATG5 ATG7 ATN1 ATP11B ATP13A2 ATP2B1 ATP2B2 ATP6V0D2 ATP7B ATRN B3GALT5 B3GNT2 B3GNT5 B3GNT7 B4GALNT3 B4GALNT4 B4GALT1 BACH1 BAG2 BAIAP2L2 BCAR1 BCL11B BCL6 BEND6 BFSP1 BHLHE40 BLTP2 BMP3 BOC BPHL BRD10 BRD2 BRD4 BTBD8 BTBD9 BTD BTG1 BTLA BUB3 C1GALT1C1 C1QTNF12 C7 CA2 CA4 CABIN1 CACNA1C CACNA1D CACNG1 CALB1 CALCB CAMKK2 CANX CAP2 CAPN1 CAPN15 CAPN5 CAPN6 CAPN7 CAPN9 CARMIL2 CASKIN2 CASP6 CASP8AP2 CAT CAV1 CAVIN1 CCDC125 CCDC141 CCDC3 CCDC47 CCK CCKAR CCL19 CCN2 CCNI CCSER2 CCT2 CCT3 CCT8 CD226 CD274 CD2AP CD36 CD3E CD7 CD79B CD81 CDADC1 CDCA3 CDH5 CDIP1 CDK7 CDKL2 CDKN1A CDO1 CDON CDR2 CDT1 CEND1 CEP120 CEP152 CEP95 CERT1 CFL2 CFTR CHD1 CHDH CHKA CHMP4C CHN1 CHORDC1 CHRD CHRDL2 CHST4 CIDEA CIP2A CKAP2L CLDN10 CLDN2 CLDN34 CLGN CLIC5 CLIP2 CLK2 CLMN CLOCK CLSTN1 CLTA CLU CMAS CMPK2 CMTM4 CMTR1 CNDP2 CNNM4 CNOT12 CNP COL18A1 COL1A2 COL21A1 COL4A2 COL5A1 COL6A1 COL6A2 COL6A3 COL8A1 COPG2 CORO2A CPEB1 CPO CPT2 CPZ CRACDL CRAT CREB3L3 CRIM1 CRIP2 CRISPLD2 CROT CRPPA CRTAM CRY2 CRYL1 CRYZ CSE1L CSF1 CSRP2 CTH CTR9 CTSH CTXN1 CUEDC1 CXCL12 CYGB CYSTM1 DAB1 DACT1 DALRD3 DCAF13 DCBLD2 DCP1A DCUN1D2 DDC DDR2 DDT DDX24 DDX60 DEGS1 DENND4C DENND5B DERA DGAT2 DGKB DGKQ DHX29 DHX58 DIO1 DMXL1 DMXL2 DNAJB6 DNAJC11 DNAJC3 DNMT1 DOCK2 DOCK4 DOCK9 DOP1A DPP4 DPYD DPYSL3 DRAM1 DSP DTWD2 DUSP1 DUSP3 DUSP5 DYNC1I2 DYNLT3 DYSF ECHDC3 ECI2 ECT2 EDA2R EFNA5 EGR3 EHHADH EIF2AK2 EIF3F EIF4E3 EIF4G1 ELMOD1 ELMOD2 ELOVL1 ELOVL7 EMILIN2 EML4 ENDOD1 ENDOV ENPEP ENPP3 ENPP6 ENTPD2 ENTPD4 ENTPD5 EPG5 EPHA3 EPRS1 EPS15L1 EPSTI1 ERCC6L2 ERCC8 ERMP1 ESM1 ETFDH ETV7 EXOC3L4 EXPH5 EYA3 F10 F2 F3 F8 FAAP100 FABP2 FAM107A FAM120B FAM135A FAM151B FAM168A FAM185A FAM20A FAM20C FAM3B FANCC FAR2 FARP2 FARSB FBLN5 FBRSL1 FBXL5 FBXO4 FCHSD2 FER FER1L6 FERMT2 FETUB FEZ1 FGD3 FHIP1A FHL2 FHOD3 FILIP1L FKBP5 FKBP9 FKTN FLII FLOT2 FLVCR2 FMOD FN1 FNBP4 FOCAD FOXI1 FOXN2 FOXP4 FRMD1 FRMD4A FRMD4B FZD1 FZD7 G6PC1 GAK GAL3ST2 GALK2 GALNT7 GAPVD1 GATA5 GCG GCNT4 GDF10 GDPD1 GDPD4 GFPT1 GFRA1 GFRA3 GFRA4 GGT1 GID8 GJB1 GJC1 GK5 GLDC GLI2 GLOD5 GLP2R GLUD1 GLUL GNG2 GNPDA1 GNPNAT1 GOLM1 GOLT1A GPA33 GPATCH2 GPATCH3 GPC1 GPD2 GPHN GPN2 GPR141 GPR68 GPRC5C GPRIN3 GRAP GRHPR GRIN3B GSDME GSR GSTK1 GSTO1 GSTT2B GUCY1A2 GUCY2C GUCY2F GYPC GZMA HAAO HACD3 HACL1 HADHA HAUS6 HEATR1 HELZ HELZ2 HEPHL1 HES6 HEY2 HEYL HHAT HHIP HIBCH HIP1 HIP1R HIVEP1 HIVEP3 HK1 HKDC1 HMG20A HMOX1 HMOX2 HNF4G HOXA10 HOXA11 HOXA9 HOXB13 HOXB9 HOXC8 HOXD8 HPSE HRH1 HS3ST1 HSD17B12 HSD17B2 HSD17B4 HSD3B7 HSDL2 HSPB7 HSPG2 HUNK IARS1 ICE2 ID2 IDH1 IDNK IFI30 IFIH1 IFNGR1 IGFBP2 IGFBP4 IGFBP5 IGSF3 IGSF5 IL22RA2 IL2RB IL2RG IL4I1 IL7R ILK IMPA1 INTS10 INTS3 IQGAP2 IRF2BPL IRF4 IRF7 IRS1 IRS2 ISLR ISOC1 ITGA8 ITGB4 ITGB6 ITGB8 ITPR2 ITPR3 ITSN1 ITSN2 IYD JAK2 JCHAIN JUP KANK3 KANSL2 KAT2A KCNE1 KCNF1 KCNIP2 KCNK15 KCNQ1 KCNS2 KDF1 KDM4C KDM7A KDR KHDRBS3 KIAA0319L KIF16B KIF18A KIF21A KIF5B KIFAP3 KLB KLF11 KLF15 KLF2 KLF5 KLHL10 KNG1 KY LAG3 LAMA5 LAMB1 LAMC1 LAMC2 LCAT LCLAT1 LCORL LCT LDAH LGALS1 LGALSL LGR5 LIPI LMBRD1 LMBRD2 LMNA LMNB1 LMO2 LMOD1 LMTK2 LONP2 LOX LOXL1 LOXL3 LPGAT1 LRAT LRBA LRP1 LRPPRC LRRC19 LRRC56 LRRC75A LRRC8B LRRC8D LSS LTBP2 LTN1 LURAP1L LY86 LYZ MACF1 MACROD2 MAGT1 MAL MALRD1 MAMDC2 MAN1A1 MAN2B2 MAP2K6 MAP3K14 MAP4 MAP4K4 MAPK11 MARVELD1 MAST3 MAVS MBOAT1 MCAM MCCC1 MCF2L MCOLN2 MCTP1 MCUR1 MDH1 MECOM MECR MEIS1 MEP1A MEP1B MERTK METAP1 MFAP5 MFN1 MFSD8 MGAT4D MGAT5 MGST1 MGST2 MICALL1 MICU1 MICU2 MIF MISP MLN MLXIPL MMD MME MMP15 MMRN2 MN1 MOCS1 MOGAT2 MOV10 MOXD1 MPEG1 MPI MPST MRC2 MROH1 MRPS27 MSRB3 MTF1 MTHFD1L MTMR8 MTREX MTTP MUC13 MVB12B MXD4 MXRA7 MYO18A MYO1E MYOCD MYOM1 MYRF MYRFL NAA35 NAAA NANP NARS1 NBAS NBR1 NCLN NCOA7 NCS1 NDRG4 NDUFA12 NEDD9 NFKBIA NFKBID NFKBIZ NGFR NHSL2 NID2 NIPSNAP3A NNT NOCT NOL9 NOS2 NOTCH1 NOTCH2 NOX4 NOXA1 NOXO1 NPHP4 NPTX2 NR5A2 NRDE2 NRG4 NRIP1 NRP2 NSA2 NSD1 NSDHL NTS NTSR1 NUCB2 NUP155 NUP54 NVL NXPE3 ODC1 OLFM4 OLFML2B OSBPL1A OSBPL3 OSGIN1 OTOG OTOP2 OVCH2 OXCT1 P2RX2 P2RX7 P2RY4 P2RY6 P3H4 PAK5 PALLD PALS1 PAM PAN2 PAPSS1 PAPSS2 PAQR5 PAQR8 PARD6B PARM1 PATL2 PBLD PCK1 PCNT PCP4 PCYOX1 PDE3A PDE8A PDE9A PDGFRA PDGFRB PDIA4 PDLIM4 PDLIM7 PDS5A PDXK PDZD8 PDZK1 PEPD PEX11A PEX6 PGAP4 PGAP6 PGR PHKB PHLDB1 PHYH PHYHD1 PI16 PI4K2B PIEZO1 PIGG PIGK PIGS PIGT PIK3C2G PIK3C3 PIK3CG PIK3IP1 PIM3 PITPNA PJA2 PKIG PLA1A PLA2G12B PLA2G6 PLAA PLAC8 PLAU PLB1 PLBD1 PLBD2 PLCB1 PLCH2 PLCXD2 PLEK2 PLEKHA6 PLEKHG1 PLPP7 PLVAP PM20D1 PNRC1 POLH POLR1A POLR1E POM121 POPDC2 POSTN POU2AF1 POU2AF3 PPARA PPARD PPL PPP6R3 PPRC1 PRDM4 PRDX6 PRELP PREX2 PRKCB PRKCZ PRLR PRNP PROCR PROSER2 PRRG3 PRUNE2 PSEN1 PSME4 PSTPIP1 PTAR1 PTBP3 PTCH1 PTCH2 PTER PTGER2 PTGER4 PTGES PTK7 PTMS PTN PTP4A1 PTPN23 PTPN3 PTPRB PTPRS PUM3 PXK PXN PYCR3 QSOX1 RAB5C RAB8A RABEP1 RABL3 RAI14 RALGDS RAP1GAP2 RASEF RASGRF2 RASL10B RASL11A RBM24 RBP2 RBPMS2 RCC2 RDM1 RERE RFX5 RGL1 RGMA RGS1 RGS14 RGS5 RHBDD1 RHOB RHOC RHOG RHOJ RIC1 RIC8B RIMBP2 RINT1 RIOK2 RIPK1 RIPOR2 RNASEL RNF128 RNF157 RNF185 RNF19B RNF20 RNF213 RNF216 RNF223 RNF43 RNH1 ROS1 RRP12 RSAD2 RUBCN RUNDC3B RUSC1 RUSC2 RYR2 S100A10 S100A11 S100B SAMD12 SAMD4A SAP130 SAR1B SARAF SBF1 SBNO2 SCAF11 SCAP SCARA5 SCARF2 SCNN1A SCNN1G SCP2 SDAD1 SDC3 SDC4 SDCBP2 SDF2L1 SDR16C5 SEC23A SEC63 SECISBP2L SEL1L SEL1L3 SELENOI SEMA4B SEMA4D SERPINB5 SESN3 SFRP1 SFRP2 SFT2D2 SFXN5 SGK2 SGK3 SGPP2 SGTA SH2B2 SH2D4A SHISA5 SHROOM2 SIAH2 SIRPA SKAP1 SKIC3 SLBP SLC10A2 SLC12A9 SLC13A2 SLC16A1 SLC16A10 SLC16A3 SLC16A5 SLC16A9 SLC1A1 SLC20A1 SLC22A13 SLC25A10 SLC25A13 SLC25A29 SLC25A4 SLC25A48 SLC25A51 SLC26A1 SLC2A1 SLC2A12 SLC2A5 SLC31A1 SLC35B4 SLC35C1 SLC35F2 SLC37A2 SLC38A9 SLC3A1 SLC40A1 SLC41A3 SLC43A2 SLC46A3 SLC4A4 SLC51B SLC5A11 SLC5A12 SLC5A8 SLC5A9 SLC67A1 SLC6A14 SLC6A20 SLC6A4 SLC6A6 SLC75A1 SLC7A1 SLC7A5 SLC7A6 SLC7A9 SLC8B1 SLC9A3 SLIT1 SLITRK6 SLTM SMAD3 SMC2 SMG5 SMO SMOC1 SMPDL3B SMTN SMU1 SMYD1 SNAP23 SNRNP200 SNX10 SNX2 SNX30 SOBP SOCS1 SOCS3 SOD1 SORD SOSTDC1 SOX4 SOX6 SPAG5 SPAG9 SPARC SPART SPECC1L SPIC SPP1 SPPL2B SPTBN1 SPTLC1 SPTSSB SRD5A2 SRF SRP19 SSH2 ST3GAL4 ST3GAL5 ST6GALNAC4 ST8SIA1 ST8SIA6 STAB1 STAP1 STARD13 STARD4 STARD5 STBD1 STEAP3 STK3 STX7 STXBP6 SUCLA2 SUN2 SUPT5H SURF4 SUSD2 SYBU SYNC SYNPO2 TAC1 TACC1 TADA1 TANGO6 TAP1 TAP2 TBC1D22A TBC1D24 TBC1D4 TBK1 TBL3 TCF21 TCF7 TDRD7 TEC TENM3 TES TESK2 TEX2 TFCP2L1 TFPI2 TGIF1 TGM2 THNSL2 THSD4 THY1 TIMP2 TINAG TJP1 TJP3 TM4SF4 TMCC3 TMEM123 TMEM127 TMEM128 TMEM135 TMEM150C TMEM171 TMEM196 TMEM198 TMEM200A TMEM209 TMEM229B TMEM41B TMEM53 TMEM63C TMEM68 TMEM86A TMEM97 TMT1A TMTC3 TNC TNFRSF13B TNFRSF21 TNFRSF25 TNFRSF6B TNFRSF8 TNIK TNK2 TNNT3 TNPO1 TNRC18 TNRC6A TNS1 TNS3 TNS4 TNXB TOR2A TOR4A TP53I3 TPCN2 TPM1 TPPP3 TPRN TRAF3IP2 TRAK1 TRAM2 TRAPPC10 TRIB1 TRIL TRIM36 TRIM47 TRPM5 TRPM6 TSC22D1 TSHZ1 TSPAN13 TSPAN4 TSPAN7 TTC38 TTC39A TTPA TUT7 TWF1 TXLNG TXNDC11 TXNIP TXNL1 UAP1 UBAP2L UBQLN1 UBR2 UBR5 UBXN4 UEVLD UFL1 UGGT1 ULK1 UNC13C UNC5C UNC93A UPB1 UPP1 UPP2 USH1C USP10 USP18 USP19 USP25 USP6NL USP8 UTP15 VAV2 VILL VIM VIPR1 VPS13C VPS18 VPS35 VPS36 VWA8 WASF2 WASF3 WBP2 WDR36 WDR70 WDR72 WFDC1 WLS WNK1 WNK2 WSB1 WSCD2 WT1 XPNPEP1 XPO4 XYLB YBX3 ZBTB41 ZBTB43 ZC3H12D ZC3H7A ZC4H2 ZDHHC21 ZFAT ZFP36L1 ZFYVE16 ZFYVE27 ZFYVE9 ZNF503 ZNF609 ZNF628 ZNF638 ZNF644 ZNF704 ZNF710 ZNFX1 ZNRF1 ZP2 ZYX

Column: 12915_2020_743_MOESM12_ESM.xlsx-Quail_Ileum_3_ConvLP-gene
Caption: in quail, we examined pathway and GO term enrichment of DEGs (see Additional file **12**)  List of differentially expressed genes, FDR < 0.05 and fold change > 1.6 in infection study
Genes (96): AADAC ABCB5 ACSS1 ADAMTSL2 AFMID AIFM2 ANO1 ANO5 AOX1 ASIC1 ATP2B2 B4GALNT3 BAG3 BTBD8 C3 C7 CA7 CA9 CALHM5 CHRM4 CMPK2 CTNNAL1 DDX60 DNAJA4 EPSTI1 F8 FETUB FHL2 GLDC GPD1 HPGDS HSPA2 HSPB7 HSPB8 HSPB9 HSPH1 IFIH1 IL20RA IL34 IL7R INHBA IRS2 JMJD6 KHDRBS3 LPL LRRC56 MAL MAP2K6 MFAP5 MOV10 MPST NCS1 NOS2 OTOP2 OTUD1 OVCH2 P2RX7 PATL2 PCSK1 PDE1B PDK4 PHACTR2 PI16 PLIN1 PLXDC1 PPARG PRDX6 RHOB RPL3L RSAD2 SAMHD1 SATB2 SCNN1B SEMA3B SLC37A2 SLC38A4 SLC60A1 SLCO2A1 SMC2 SOCS1 SP8 SPP1 SPTSSB ST6GAL1 SULT1B1 TC2N TF TNC TPPP3 TRAFD1 TRANK1 TTC38 UBXN2B USP18 VLDLR ZNFX1

Column: 12915_2020_743_MOESM12_ESM.xlsx-Quail_Ileum_3_ConvLP-chicken_ortholog
Caption: in quail, we examined pathway and GO term enrichment of DEGs (see Additional file **12**)  List of differentially expressed genes, FDR < 0.05 and fold change > 1.6 in infection study
Genes (110): AADACL2 ACSS1 ADAMTSL2 ADH5 AFMID AIFM2 ANO1 ANO5 AOX1 ASIC1 ATP2B2 B4GALNT3 BAG3 BTBD8 C3 C7 CA2 CA7 CA9 CALHM5 CBS CD274 CHRM4 CMPK2 CTNNAL1 CYP4B1 DDX60 DNAJA4 EPSTI1 F8 FABP4 FABP5 FETUB FHL2 FUT5 GJB2 GLDC GSTT1 HPGDS HSPA2 HSPB7 HSPB8 HSPH1 IFIH1 IFIT5 IL20RA IL34 IL7R INHBA JMJD6 KHDRBS3 LCN15 LPL LRRC56 LY6E MAL MAP2K6 MFAP5 MOV10 MPST NCS1 NOS2 OASL OTOP2 OTUD1 OVCH2 P2RX7 PATL2 PCSK1 PDK4 PHACTR2 PI16 PLIN1 PLXDC1 PPARG PRDX6 PTCHD3 RDH16 RHOB RPL3L RSAD2 SAMD9L SAMHD1 SATB2 SCNN1B SELENBP1 SEMA3B SLC22A13 SLC37A2 SLC38A4 SLC60A1 SLCO2A1 SMC2 SOCS1 SP8 SPP1 SPTSSB ST6GAL1 SULT1E1 TC2N TF TNC TPPP3 TRAFD1 TRANK1 UBE2L6 UBXN2B USP18 VLDLR ZNFX1

Column: 12915_2020_743_MOESM12_ESM.xlsx-Quail_Ileum_3_ConvLP-duck_ortholog
Caption: in quail, we examined pathway and GO term enrichment of DEGs (see Additional file **12**)  List of differentially expressed genes, FDR < 0.05 and fold change > 1.6 in infection study
Genes (90): AADAC ABCB5 ACSS1 ADAMTSL2 ADH5 AFMID AIFM2 ANO1 ANO5 AOX1 ATP2B2 B4GALNT3 BAG3 BTBD8 C3 C7 CA2 CA7 CALHM5 CD274 CHRM4 CMPK2 CTNNAL1 DDX60 DNAJA4 EPSTI1 ETV7 F8 FETUB FHL2 GLDC HPGDS HSPA2 HSPB7 HSPH1 IFIH1 IL20RA IL7R INHBA IRS2 JMJD6 KHDRBS3 LRRC56 MAL MAP2K6 MFAP5 MOV10 MPST NCS1 NOS2 OTOP2 OTUD1 OVCH2 P2RX7 PATL2 PCSK1 PDK4 PHACTR2 PI16 PLAC8 PLIN1 PPARG PRDX6 RHOB RPL3L RSAD2 SAMHD1 SATB2 SCNN1B SLC22A13 SLC37A2 SLC38A4 SLC60A1 SLCO2A1 SMC2 SOCS1 SPP1 SPTSSB ST6GAL1 TC2N TF TMEM68 TNC TPPP3 TRANK1 TTC38 UBXN2B USP18 VLDLR ZNFX1

Column: 12915_2020_743_MOESM12_ESM.xlsx-Quail_Ileum_3_ConvHP-gene
Caption: in quail, we examined pathway and GO term enrichment of DEGs (see Additional file **12**)  List of differentially expressed genes, FDR < 0.05 and fold change > 1.6 in infection study
Genes (303): ABCC3 ABHD12 ABHD3 ACE ACOD1 ACOT12 ACSS1 ADAMTS1 ADAT3 ADCY6 AFMID AGAP2 AHNAK2 AIFM2 AKAP7 ALDH1A1 ALDOC ANKRD29 ANKRD7 ANKRD9 ANO1 ANO5 ANXA1 ANXA2 AOX1 AQP1 ARHGEF9 ARMC9 ASIC1 ASS1 ATF3 ATOH1 ATP6V0D2 AUTS2 B3GNT3 B3GNT7 B4GALNT3 B4GALT1 B4GALT6 BAG3 BAIAP2L2 BCAT1 BCHE BEND6 BEST4 BMAL1 BMP3 BPNT1 C1GALT1 C7 CA4 CA9 CALB1 CALHM5 CAPN5 CAPN6 CAV1 CCDC3 CCDC61 CCK CCNB3 CD3E CD99 CDKN1A CDO1 CEND1 CHRDL2 CHST1 CIART COL17A1 COL6A1 COL6A6 COMP CPE CRACD CREM CRISPLD2 CSF3R CSRNP1 CTSL CYGB DMBT1 DMRT2 DNAJA4 DOK2 EDA2R EGR1 EMILIN2 EML1 EMP1 ENDOD1 EPHA3 EPHB3 EPHX2 F3 F5 FABP3 FAM3B FBLN5 FETUB FFAR4 FGF3 FHL2 FOXI1 G6PC1 GCNT4 GFPT2 GGT1 GJB1 GK GLDC GLIPR2 GNA14 GPD1 GRAMD2B HEBP1 HEXA HEY2 HHIP HIGD1A HMOX2 HOXD10 HPGDS HPX HSD17B2 HSDL2 HSPB8 HSPB9 HSPH1 HTRA1 ID4 IGFBP4 IKZF3 IL34 IL4I1 IRS2 ITGB6 JMJD6 KCNE4 KCNQ1 KHDRBS3 KLF4 KLHL13 KRI1 LCAT LGALS1 LGR5 LRRC56 LYPD6B MACC1 MAL MAPK7 ME2 MECOM MFAP5 MFGE8 MGAT3 MIF MLXIPL MOGS MOXD1 MPST MUC13 MXRA5 MYO1B MYRF NAPEPLD NCS1 NGFR NIBAN2 NOS2 NOXA1 NR1D2 NR4A3 NRXN3 NTS NXNL2 OLFM4 OTOP2 OTUD1 P2RX1 PAQR5 PARM1 PARVB PCK1 PCSK1 PDE1B PDGFRB PDK4 PDLIM4 PDZK1IP1 PFKFB3 PGM5 PHLDA3 PI16 PIWIL2 PLA1A PLD5 PLEKHB2 PLIN1 PLOD2 PLXDC1 PMP22 POP7 POSTN POU2AF1 PPARD PPARG PPIF PPL PRDX6 PRUNE2 PSPH PTCHD3 PTTG1IP RASL11A RCAN1 RFT1 RFX5 RHOC RHOU RHPN2 RNF152 RNF223 S100A10 S100A11 S100B S1PR1 SATB2 SCNN1A SCNN1B SCNN1G SDCBP2 SFRP2 SH2D4A SIDT1 SLC16A5 SLC1A6 SLC22A31 SLC25A42 SLC26A3 SLC26A4 SLC28A3 SLC2A1 SLC2A5 SLC30A10 SLC34A2 SLC35A5 SLC37A2 SLC38A2 SLC38A4 SLC41A3 SLC51A SLC6A6 SLCO2A1 SLCO4C1 SMAD3 SMIM8 SMS SP8 SPON2 SPTSSB SQOR SQSTM1 ST13 ST8SIA6 STEAP3 SULT1B1 SYCP1 TC2N TES TF TFR2 TIMP2 TIMP4 TM4SF4 TMPRSS6 TMT1A TNFAIP2 TNFRSF21 TRAF3IP2 TRIM47 TSC22D4 TSKU TTC38 TTPA UGCG UGDH UNC119 UNC80 VCAM1 VCAN VIM VWA2 WDR72 WSCD2 WT1 XPNPEP2 YBX3 ZFAND2A ZNF516 ZNF704 ZP1

Column: 12915_2020_743_MOESM12_ESM.xlsx-Quail_Ileum_3_ConvHP-chicken_ortholog
Caption: in quail, we examined pathway and GO term enrichment of DEGs (see Additional file **12**)  List of differentially expressed genes, FDR < 0.05 and fold change > 1.6 in infection study
Genes (312): ABCC3 ABHD12 ABHD3 ACE ACOD1 ACOT12 ACSS1 ADAMTS1 AFMID AHNAK2 AIFM2 AKAP7 ALDH1A1 ALDOC ANKRD26 ANKRD29 ANKRD9 ANO1 ANO5 ANXA1 ANXA2 AOX1 ARHGEF9 ARMC9 ASIC1 ASS1 ATF3 ATOH1 ATP6V0D2 AUTS2 B3GNT7 B4GALNT3 B4GALT1 B4GALT6 BAG3 BAIAP2L2 BCAT1 BCHE BEND6 BEST4 BMAL1 BMP3 BPNT1 C1GALT1 C7 CA2 CA4 CA9 CALB1 CALHM5 CAPN13 CAPN5 CAPN6 CAV1 CBR1 CBS CCDC3 CCDC61 CCK CCNB3 CD3D CD3E CD99 CDKN1A CDO1 CEND1 CHRDL2 CHST1 CIART CNNM4 COL17A1 COL6A1 COL6A6 COMP CPE CREM CRISPLD2 CSF3R CSRNP1 CTSV CYBB CYGB CYP2D6 CYP4B1 DMRT2 DNAJA4 DOK2 DSC2 DSG4 EDA2R EGR1 EMILIN2 EML1 EMP1 ENDOD1 EPB42 EPHA3 EPHB3 EPHX2 F3 F5 FABP3 FABP4 FAM3B FBLN5 FETUB FFAR4 FGF3 FHL2 FN3KRP FOXI1 GCNT4 GFPT2 GGT1 GJB1 GJB2 GK GLDC GLIPR2 GNA14 GPRC5A GRAMD2B HEBP1 HEY2 HHIP HK2 HKDC1 HMOX2 HOXD10 HPGDS HPX HSD17B2 HSDL2 HSPB8 HSPH1 HTRA1 ID4 IFIT5 IGFBP4 IKZF3 IL34 IL4I1 INF2 ISLR ITGB6 JMJD6 KCNE4 KCNK5 KCNQ1 KHDRBS3 KLF4 KLHL13 KRI1 LCAT LCN15 LDHA LGALS1 LGR5 LRRC56 LYPD6B MACC1 MAL MECOM MFAP5 MFGE8 MGAT3 MIF MLXIPL MMP13 MMP7 MOGS MOXD1 MPST MT3 MUC13 MXRA5 MYO1B NAPEPLD NCS1 NGFR NIBAN2 NOS2 NOXA1 NR1D2 NR4A3 NRXN3 NTS OLFM4 OTOP2 OTUD1 P2RX1 PAQR5 PARM1 PARVB PCK1 PCSK1 PDGFRB PDK4 PDLIM4 PDZK1IP1 PFKFB3 PGM5 PHLDA3 PI16 PLA1A PLAC8L1 PLD5 PLEKHB2 PLIN1 PLOD2 PLXDC1 PMP22 PON2 POSTN POU2AF1 PPARD PPARG PPIF PPL PRDX6 PRODH PRUNE2 PSPH RASL11A RCAN1 RDH16 RFX5 RHOC RHOU RHPN2 RNF152 RNF223 S100A10 S100A11 S100A9 S100B S1PR1 SATB2 SCNN1A SCNN1B SCNN1G SDCBP2 SELENBP1 SELP SFRP2 SH2D4A SIDT1 SLC16A5 SLC1A6 SLC22A13 SLC22A31 SLC25A42 SLC26A3 SLC26A4 SLC28A3 SLC2A1 SLC2A5 SLC30A10 SLC34A2 SLC35A5 SLC36A1 SLC37A2 SLC38A2 SLC38A4 SLC41A3 SLC51A SLC6A6 SLCO2A1 SLCO4C1 SMAD3 SMIM8 SMS SP8 SPINK5 SPON2 SPTSSB SQSTM1 ST13 ST8SIA6 STEAP3 SULT1E1 TC2N TES TF TIMP2 TIMP4 TM4SF4 TMPRSS6 TMT1A TNFAIP2 TNFRSF21 TRAF3IP2 TRIM47 TSKU TTPA UGCG UGDH UNC119 VCAM1 VCAN VIM VWA2 WDR72 WSCD2 WT1 XPNPEP2 YBX3 ZAP70 ZFAND2A ZNF516 ZNF704 ZP1

Column: 12915_2020_743_MOESM12_ESM.xlsx-Quail_Ileum_3_ConvHP-duck_ortholog
Caption: in quail, we examined pathway and GO term enrichment of DEGs (see Additional file **12**)  List of differentially expressed genes, FDR < 0.05 and fold change > 1.6 in infection study
Genes (264): ABCC3 ABHD12 ABHD3 ACE ACOD1 ACOT12 ACSS1 ADAMTS1 AFMID AIFM2 ALDOC ANKRD29 ANKRD9 ANO1 ANO5 ANXA1 ANXA2 AOX1 AQP1 ARHGEF9 ARMC9 ASS1 ATF3 ATP6V0D2 AUTS2 B3GNT7 B4GALNT3 B4GALT1 B4GALT6 BAG3 BAIAP2L2 BCAT1 BCHE BEND6 BMAL1 BMP3 BPNT1 C1GALT1 C7 CA2 CA4 CALB1 CALHM5 CAPN13 CAPN5 CAPN6 CAV1 CCDC3 CCK CCNB3 CD3E CD99 CDKN1A CDO1 CEND1 CHRDL2 CHST1 CNNM4 COL17A1 COL6A1 COL6A6 COMP CPE CREM CRISPLD2 CSF3R CSRNP1 CTSL CYGB DMRT2 DNAJA4 EDA2R EGR1 EMILIN2 EML1 EMP1 ENDOD1 EPB42 EPHA3 EPHX2 F3 F5 FAM3B FBLN5 FETUB FFAR4 FGF3 FHL2 FN3KRP FOXI1 G6PC1 GCNT4 GFPT2 GGT1 GJB1 GK GLDC GLIPR2 GRAMD2B HEBP1 HEXA HEY2 HHIP HKDC1 HMOX2 HOXD10 HPGDS HPX HSD17B2 HSDL2 HSPH1 HTRA1 IGFBP4 IKZF3 IL4I1 IRS2 ISLR ITGB6 JMJD6 KCNE4 KCNK5 KCNQ1 KHDRBS3 KLHL13 LCAT LGALS1 LGR5 LRRC56 LYPD6B MACC1 MAL MECOM MFAP5 MGAT3 MIF MLXIPL MMP7 MOXD1 MPST MUC13 MXRA5 MYO1B MYRF NAPEPLD NCS1 NGFR NIBAN2 NOS2 NOXA1 NR1D2 NR4A3 NRXN3 NTS OLFM4 OTOP2 OTUD1 P2RX1 PAQR5 PARM1 PARVB PCK1 PCSK1 PDGFRB PDK4 PDLIM4 PFKFB3 PHLDA3 PI16 PIWIL2 PLA1A PLEKHB2 PLIN1 PLOD2 PMP22 POSTN POU2AF1 PPARD PPARG PPIF PPL PRDX6 PRUNE2 PSPH RASL11A RCAN1 RFT1 RFX5 RHOC RHOU RHPN2 RNF152 RNF223 S100A10 S100A11 S100B S1PR1 SATB2 SCNN1A SCNN1B SCNN1G SDCBP2 SELP SFRP2 SH2D4A SIDT1 SLC16A5 SLC22A13 SLC25A42 SLC26A3 SLC26A4 SLC28A3 SLC2A1 SLC2A5 SLC30A10 SLC34A2 SLC35A5 SLC37A2 SLC38A2 SLC38A4 SLC41A3 SLC6A6 SLCO2A1 SLCO4C1 SMAD3 SMIM8 SMS SPON2 SPTSSB SQOR SQSTM1 ST13 ST8SIA6 STEAP3 TC2N TES TF TIMP2 TIMP4 TM4SF4 TMPRSS6 TMT1A TNFAIP2 TNFRSF21 TRAF3IP2 TRIM47 TSKU TTC38 TTPA UGCG UGDH UNC119 UNC80 VCAM1 VCAN VIM VWA2 WDR72 WSCD2 WT1 YBX3 ZAP70 ZFAND2A ZNF516 ZNF704
